Paper: PMC4519280
Gene lists read by software from the paper's tables and supplementary files (Rummagene). Names were converted to human gene symbols, whatever the organism studied; row order is not kept.

Column: pone.0133901.s008.xlsx-Online_Resource_5_Sehgal_et_al-Transcription_Factor
Caption: types. Moreover, families for all the important TFs have been recognized and illustrated in **S5 Table**  General description regarding TFs including their class and families.(XLSX)  Click here for additional data file
Genes (63): TBXT, NHLH1, NKX3-1, RUNX1, REST, FOXD1, FOXI1, JUN, STAT1, ELK4, EBF1, IRF2, TEAD1, SPI1, HNF4A, CEBPA, FOXF2, HNF1A, MEF2A, SOX9, NR3C1, NFKB1, SPIB, FOXO3, TP53, MAX, RREB1, HLF, CREB1, CTCF, ESR1, PBX1, NFE2L2, FEV, ELK1, PPARG, PLAG1, E2F1, IRF1, HNF1B, RELA, NFIL3, SRY, INSM1, SRF, ARID3A, SP1, NFYA, ELF5, USF1, YY1, FOXA1, NR2F1, GABPA, ZEB1, NR4A2, REL, ESR2, NFATC2, TBP, HOXA5, ZNF354C, HINFP

Column: pone.0133901.s007.xlsx-Online_Resource_4_Sehgal_et_al-Gene
Caption: the product of TF occurrence (frequency) and TF weight. We also classified TFs (see **S4 Table**)  The number of TFs in a particular gene with their relative positions.(XLSX)  Click here for additional data file
Genes (213): CRYL1, SCRN1, SERF1B, GAS1, UCHL1, AP1S2, CLU, CD81, JUN, SRD5A1, RETSAT, ETFDH, CPT2, ADH1B, HNMT, CCL2, SULT1B1, PRELP, ANXA4, PKIB, ITGA9, IDH1, TCIM, PTGS2, RHOQ, PRKACB, ACTN2, HOOK1, MYADM, TOM1L1, DES, SLC9A2, THBD, SFRP2, AUH, MYO6, GPM6B, STEAP1, CEP85L, CSRP2, MEP1B, BCL2L15, GREM1, TMED5, EFS, AMIGO2, SERPINA3, ACKR3, RAB31, CHRDL1, SCIN, AXL, QKI, FRAT2, RHOJ, PBLD, MSRB3, SFRP1, EGLN1, TGFBR3, TPD52, ACOX1, PEA15, CALD1, PFKFB2, C4orf33, FAABTP, ACTG2, DAAM2, MGP, VIM, APOD, NIBAN1, RBMS3, SCN7A, MAL, CAVIN2, GNB3, TPM2, COL1A1, DCHS1, NDE1, BOC, CLMN, GPC6, TMT1B, MYORG, NFASC, FABP4, CCDC80, TMTC1, KRT24, ANXA1, HSPB6, F2RL2, SPART, RAB27B, ZBTB16, TUBB6, EDNRA, COL4A1, NETO2, OSR2, COL1A2, FSTL1, ZNRF2, FNBP1L, ADGRL2, RBPMS, FRYL, PPM1A, NIPSNAP3A, SYNE1, TCEAL7, FAHD1, MFAP5, FLVCR1, VIP, NPHS2, DPYSL3, ERO1A, OCLN, NCAM1, WWTR1, DEGS1, BCAT1, GEM, SRPX, TNS2, COL14A1, MUSTN1, STK38, MAMDC2, MAOA, ABHD5, MS4A8, HSPB8, NQO1, SCG2, GREM2, CCDC50, HTRA1, TUBA1A, GYPC, COX5A, CLEC3B, SLC38A4, SNX13, ADARB1, FLNA, RCAN2, ABI3BP, OGN, DCLK1, UGT8, PLP1, NNMT, COL12A1, OLFM1, FILIP1L, CHRNA3, PRIMA1, PALS1, MEIOB, PDLIM3, SRI, PRRX1, BKGD, EHF, POF1B, CDH19, BDH1, ALDH18A1, SLC35F5, ANK2, PTPN14, DCN, CES1, DCLRE1B, SCO1, ANGPTL2, GLTP, LGI1, PLEKHB2, PLN, LYVE1, SULF1, C7, FYN, AKAP9, COX11, AKR1C3, LHFPL6, ADAMTS1, ENAH, CPD, MEIS2, ADAM33, TIMP3, CCN2, ACE2, PDE6A, ADGRG7, DSC2, OLFML3, MYH11, PRPH, P2RY14, NLN, SLC16A5, SLC35A3, ANXA13, CILP

Column: pone.0133901.s005.xlsx-Sheet1-GeneName
Caption: proportional analysis, final set subjected to SAM composed of only the robust candidates (see **S2 Table**)  The differentially expressed genes obtained from the CRC microarray dataset.(XLSX)  Click here for additional data file
Genes (505): MYL9, MXRA7, CHRNA3, TIMP3, TSHZ3, OCLN, GIPC2, PLD1, RMDN2, ETNK1, AP1S2, CFL2, DDC, DCHS1, RECK, SUCLG2, FBLN5, SFRP1, ADAM33, ATP8B2, SNX13, C7, SFRP2, CH25H, PBLD, HMGB3, PTGS2, TCEAL3, CHODL, MGST1, SLC35A3, NAPEPLD, FMO5, CES1, ZFP36, TMEM170A, GYPC, SLC51A, LGI1, CLU, ARHGAP18, FXYD1, CPT2, OGN, GLI3, CORO2A, VIP, TGM2, IGFBP7, ZCCHC24, GUCY1B1, NR1H4, HEG1, PHLDB2, ADAMTS1, RAB31, RERGL, PPM1A, ARHGAP42, WASL, MAP1B, CCN2, VDAC1, ADGRG7, RBMS1, FLRT2, TUBA1A, ETFDH, MEIS2, SPARC, GPD2, SLC44A1, DPYSL2, LRRC31, TMOD1, TAGLN, RAB34, JUN, RBPMS, DEGS1, CRIP2, SEPSECS, ADARB1, TMEM47, FBN1, FLCN, USP30, S100A4, THBD, PTPN14, MCAM, SPARCL1, LYVE1, RSRP1, TXN, HNRNPDL, AEBP1, MAMDC2, AKAP9, HOXB7, GAL, MYH11, TCEAL7, HTATIP2, CLCN3, ATP1A2, ANXA6, FERMT2, PLEK2, AMOTL1, HIBCH, BDH1, LHFPL6, REEP1, MSRB3, AUH, HSPB8, ZNRF2, LMOD1, TSC22D3, CALB2, MYADM, LIMA1, CADM1, GNB4, ANK3, PRXL2A, ZBTB16, FRYL, COL14A1, KBTBD11, FEZ1, CCL2, WWTR1, CSRP2, OLFM1, ITGA7, MAL, CALD1, FAM13C, RHOB, ABHD5, GLTP, RCAN2, CAVIN1, SPART, ZFPM2, CWH43, SRPX, BKGD, B4GALNT2, PDLIM3, EFS, RHOJ, BCKDHB, CMBL, PKIB, OLFML3, CAV1, ENAH, COL6A3, CDKN1C, SIK1, TNS2, ITGA2, AKAP12, ATF3, DPYSL3, APOD, SERPING1, SLC16A1, CNRIP1, NEXN, STEAP1, FAABTP, TPD52, TDP2, TIMP2, CXCL12, SCRN1, SCN7A, BMERB1, FRAT2, IGFBP5, NRN1, PTGIS, GAS7, SERPINA3, DCLRE1B, SLIT2, ARMCX2, TMEM144, DDR2, PXMP2, KANK2, L1CAM, TNS1, DNAI4, SCGN, KRT24, FBLN1, FXYD6, FILIP1L, EMP1, RGS1, NXPE1, ACTG2, PRPH, MFAP5, ANGPTL2, AMMECR1, ACAA2, PIP4K2A, C4orf33, PRIMA1, PEG3, SRD5A1, ACTA2, FABP4, HSPB6, ETFA, SOCS3, RSPO3, GPC6, CLDN23, SLC35F5, PAM, NETO2, LGALS1, NFASC, HTRA1, ACE2, HDGFL3, SLC23A1, GNB3, PTK6, NXN, ZEB2, RAB27B, SULF1, MAP7, RBMS3, TCIM, TGFBR3, GALM, DUSP1, PIRT, FGF13, DES, HNF4G, FOSB, PTGR1, PDE6A, KLC1, DYRK2, ACKR1, SLC25A43, SLC44A3, DCN, STK38, COL1A1, CHRDL1, KLHL29, BLVRA, PSD3, ADH6, SYNM, TRAK1, EPHX2, PTGER3, UGT2A3, FHL1, MLLT11, PIK3C2B, CRYL1, NR4A1, BCAT1, NR4A2, EHF, C1S, ASPN, VAV3, ERO1A, CALML4, ACTN2, KLF2, LIX1L, RGS2, SERPINF1, EMP3, PALMD, KCNMB1, OSR2, NLN, EBF1, EGR1, SLC35D1, HBEGF, HOOK1, FGFR1, SELENOM, SLC38A4, THBS2, RHOQ, TUBB6, GPM6B, POF1B, ARHGAP29, MEIS1, MAP3K20, TOM1L1, PLP1, STX3, EPB41L5, BOC, SLC7A2, COL12A1, C1orf116, PALS1, DCLK1, GAS1, PAPSS2, NCAM1, ADH1B, CLEC3B, ANGPTL1, BEX1, ADGRL2, PMP22, CRYAB, DNAJC22, SULT1B1, SLC25A33, PFKFB2, TMED5, ARHGAP32, C1R, TFPI, MYO6, ACKR3, MTCH2, SDC2, PLEKHB2, JAM3, PANK3, ANKRD40CL, CD2AP, DSC2, RETSAT, PEA15, FLVCR1, TSTD1, SNX30, HNMT, CNN1, ALDH18A1, FAM107A, ITPKB, AXDND1, PRKACB, COL4A1, ANO6, ATP23, PER1, GREM1, BCL2L15, GREM2, GBA3, NQO1, CLMN, MYORG, SRI, CILP, TPPP3, SPPL2A, FAHD1, CSRNP1, STXBP1, GEM, ABAT, FLNA, JUNB, MYH10, AMIGO2, PGM5, ITIH5, TGFB1I1, ECRG4, SQOR, MGP, ANK2, SLIT3, OAS1, ITGA9, TPM2, SCG2, MS4A8, BNC2, QKI, EHHADH, NNMT, GMFB, MRGPRF, IQGAP2, DLC1, SYT1, HMGCR, MEP1B, CCN1, PHYH, AKR1C3, AK2, CTH, GON7, PHOSPHO2, STEAP4, WIPI1, KCNMA1, APOLD1, RGMA, SYNPO2, LOXL1, CDH19, ABCD3, IGFBP6, PPP1R15A, GPNMB, NIBAN1, IDH1, HADH, CAV2, PRRX1, NR2F1, VIM, SLC9A2, CXCR4, FOS, EFEMP2, SCIN, MAOA, CAVIN3, CCDC50, NAP1L5, FAM199X, ATP5IF1, CMAS, ANXA13, UCHL1, C11orf96, MGAT4A, NUDT12, CCDC80, TSPAN18, SLC16A5, NOTCH3, COX7A1, TMT1B, ANXA4, UGT8, SLC41A2, ID4, TMTC1, CYBRD1, PCDH7, SLC35B3, TCF4, TCEAL4, GUCY1A1, AOC3, CPD, CAVIN2, COX5A, PTBP3, PRELP, ADGRA2, FNBP1L, HPGD, ACOX1, EGLN1, AXL, ASB2, FSTL1, ANXA1, PLOD2, MFAP4, COL1A2, ADORA2B, FYN, NIPSNAP3A, ABI3BP, GRAMD1C, GFRA1, CD81, SORBS1, KIFAP3, P2RY14, SCO1, SYNE1, CCDC3, DPT, EDNRA, DAAM2, PLN, ABCC6, RTN1
